Paper: PMC3502809
Gene lists read by software from the paper's tables and supplementary files (Rummagene). Names were converted to human gene symbols, whatever the organism studied; row order is not kept.

Column: CRIM.PEDIATRICS2012-459602.nxml--Gene
Caption: all but NOTCH1 are associated with autosomal recessive disease and homozygosity for terminating mutations (**Table 2**)  Duplicated region and OMIM genesLHX3INPP5ECARD9NOTCH1AGPAT2TPRNMAN1B1GRIN1SLC34A3NELFEHMT1
Genes (10): AGPAT2, CARD9, EHMT1, GRIN1, INPP5E, LHX3, MAN1B1, NSMF, SLC34A3, TPRN
